Paper: PMC7426966
Source: Rummagene, which extracts columns of genes from supplementary tables. Genes are given as human symbols even where the study used another organism, and not in the table's order.

Column: 41467_2020_17697_MOESM3_ESM.xlsx-571_95_genes_list-571_genes_DRAGON_panel
Caption: Significantly mutated genes and CNA in putative cancer drivers genes are shown in Table **1**  Supplementary Data 1
Genes (558): IGF1R NT5C2 MCL1 SAMD9L RAD50 CHD2 CD28 NSD2 CDC25C SPEN CTCF DHX15 BMI1 PRKD1 CTNND2 TSC2 WDR74 CIITA POT1 MEF2B CD58 ZIC1 ACTL6B MEF2C EP300 ESR1 MED16 FLT1 PREX2 SLC29A1 ABI2 RHEB EZH2 RBM10 TCF4 PAX5 ARAP3 CYP1A1 ING1 VHL XRCC3 BCLAF1 BTG1 TDG ETNK1 ROBO1 PPM1D KRAS FGFR1 ARID1A CBLB VEGFA ERBB4 MLH3 PTPRT FSHR ITPKB RAD51 CHEK2 RNF169 CCND3 TP53 HOXB13 CTPS1 UBE2K BRD9 ZDHHC19 SAMD9 FGFR4 MTHFR MYCN SYF2 LDLRAP1 BCL2 MAP3K1 H1-5 ABHD5 NAF1 FBXO11 NTHL1 MGA ABL1 FAS QKI MYC DROSHA SS18 MYD88 ELANE PIK3C2B EPHA2 DPF3 DPF2 B2M POLD1 CITED2 WT1 RPL5 STK11 ASXL2 RB1 BCL11B SMARCC1 DDR2 PTPN11 FANCF ERBB3 FGF4 SETDB1 GNA11 NQO1 ELF3 ATR SMARCE1 SF3B1 RAB40A THBS1 CHD9 SMARCB1 TSC1 CHD8 NCOR1 EPHA5 FAT2 IRF8 TBL1XR1 DAXX SRCAP MFHAS1 CDKN2C CHD1 NPM1 WAS GSTP1 MAP2K1 MALT1 PHOX2B IDH2 NBN KMT2C GLI2 CYFIP1 COQ6 FANCA PTPRB AXIN1 XPO1 ABCG2 PLCG1 ADGRG6 SMC1A CDC27 MBD4 ARID5B JAK2 HNF1A RAD54L RBBP6 CDKN2B FANCB MPL EPHA3 EGFR GATA6 NF2 IRS2 PIK3R1 DNMT3A BIRC3 GATA2 DDX41 RIT1 CBLC TET1 CD79B STAT3 PIK3CA WASF1 RAF1 MYO3A JAK3 TP53BP1 MSH3 TLR4 BCL2L1 PHF10 WRN MEN1 BAP1 BCL10 CDKN1A XRCC2 MRE11 IKZF3 IGF2R IDH1 OTX2 AKT2 EMSY MSH2 KLF2 CDA PPP6C SOX2 SNX25 WASF3 RIMS1 SMAD3 EPHB2 SOCS1 TNFAIP3 SDHD CHD6 ZMYM3 FOXR2 MYOD1 ROBO2 SMARCA4 IKZF1 CSF1R PTEN ABI3 CALR SETBP1 TP73 KMT2A NFKBIE GATA1 GNAQ CBFB MECOM TCF12 ACVR2A AJUBA NAV3 NUP93 BRCC3 PCBP1 MAPK1 MAP2K7 NUMA1 RICTOR ZFP36L1 CD36 ZMYM4 BCL7C SMAD2 NIPBL BLM LYN NSD1 CCNE1 HLA-A ALK DCTD INPP4B BCL7A FGF10 CEBPA MAX HRAS AKT3 BRD7 IRF2 WASF2 ERBIN BTK BIRC2 SMUG1 CCND2 ARFRP1 GATA3 BCL2L12 ZFHX3 U2AF1 KANSL1 ERBB2 ACVR1 CTNNA1 POLR2D ACTL6A AR PIK3CG CCDC107 EXT1 MUTYH CREBBP KBTBD4 SMARCA2 CD70 KLF4 SBDS KLHL6 PTPRD ZNF471 ABCB1 RPTOR IL6ST FANCC CDK6 SUZ12 PLCG2 CARD11 STAT6 DPF1 DDX3X EXT2 FGFR3 SLX4 FANCG ALPK2 PALB2 LEPROTL1 AGTR2 BRCA1 STAG2 ELP1 MYB RNF43 ZNF292 ALDOA RAC1 BRK1 MSH6 H3C2 CHEK1 CHD3 SOX9 SOX10 CD274 TERT SUFU PXDNL PAX6 CDK4 FLT3 DNAJC21 SMARCC2 SRSF2 BCL7B AXIN2 PRKCI TBX3 PDGFRA XRCC1 PKD1 JAK1 MED1 PTCH1 FLT4 TNF FGF3 PRXL2A THAP12 RAD51C LCK FOXA1 FANCI PMS2 CSNK1A1 MED12 EPPK1 CDK8 DCK PPP2R1A DPYD NOTCH1 SF3B2 EIF1AX SRP72 CIC GRIN2A EBF1 NOTCH2 EPHA7 STMN2 TAF1 RAD21 SLC1A2 BCOR FRS2 MET TBC1D12 SMARCD2 SLIT2 FH SDHC FBXW7 FOXP1 BRAF RASA2 GLI1 FGFR2 DICER1 CDK12 NR2F2 CCND1 DNMT1 RET ASXL1 STAG1 NUP214 AURKA SMAD4 BRIP1 PRDM1 MLH1 TRAF2 SDHB MDM2 TCF3 NCKAP1 ID3 CD79A CDKN2A ZNF143 ACVR1B H3C14 RUNX1 H3C3 SNCAIP ATRX MAP2K4 FUBP1 HLA-C CDKN1B NOTCH3 SMC3 CUX1 MN1 AXL PRSS8 RAD51B CYP2D6 PGR BCL11A TRRAP PLCB4 H3-3B BCORL1 EP400 IRF4 RXRA PRKD2 ADGRB3 KDM5C FAT4 TGFBR2 PIK3CB PIK3R2 KMT2B MTOR CDH1 ERCC2 FGF6 NF1 ARHGAP35 TBR1 MYCL TENT5C CBL FADD KMT2D RASA1 AMER1 ABI1 NCKAP1L RPL22 KDM6A APC2 SH2B3 GFI1 SLC2A9 TET2 CHD4 AKAP9 PHF6 SARAF H3-3A PMS1 PBRM1 ATM GNA13 CRKL EPHB1 KDR CNOT9 APC SPOP CYFIP2 FOXL2 GNAS SMO PRPF8 TNFRSF14 PRIM2 RECQL4 ZRSR2 ARID1B MST1R AKT1 BARD1 ZNF750 NRAS RHOA SETD2 TET3 CXCR4 UBR5 TCF7L2 FANCL U2AF2 SDHA FOXO1 BCL6 PIM1 HLA-B ARID2 CRBN LZTR1 SGK1 KEAP1 APAF1 CSF3R NFE2L2 MDM4 FAT1 BRCA2 SMARCD1 ZFP36L2 FANCE MAP2K2 SMARCD3 STAT5B PHGDH MITF FANCM TRAF3 FANCD2 CTNNB1 ETV6 KIT THSD7B NOTCH4 BMPR2 PLEKHS1 ROS1 TAF1L POLE POLE2 FGF19 RAD51D PDGFRB AFDN CASP8 NCOR2 ACVR2B CUL4B

Column: 41467_2020_17697_MOESM3_ESM.xlsx-571_95_genes_list-95_GENES_Panel
Caption: Significantly mutated genes and CNA in putative cancer drivers genes are shown in Table **1**  Supplementary Data 1
Genes (90): MYB TP73 STAG2 FGFR4 MYO3A AKT3 CHD4 CDKN2A FBXW7 AR ROS1 STMN2 STK11 AGTR2 FGFR2 DDR2 ALK FGFR3 POLE RAB40A TSC2 MET TP53BP1 PTEN KDR PPP2R1A PIK3CA CDK6 NOTCH1 FLT1 TBX3 SF3B1 FGFR1 PTPN11 BRAF RET MAP2K4 NOTCH4 CDK4 TP53 KRAS ERBB3 MED1 ESR1 HRAS TSC1 LAMA2 CREBBP CASP8 TBL1XR1 NRAS NF1 AKT1 NCOR1 APC PIK3R1 CTNNB1 VHL ERBB4 LDLRAP1 AKT2 H3C2 PGR RB1 MYH9 KIT RUNX1 APAF1 PDGFRA IGF1R MAP3K1 CDH1 ERBB2 GATA3 NOTCH2 THBS1 NFE2L2 MAP2K1 KEAP1 EGFR CTCF MTOR BRCA2 INPP4B SETD2 ARID1A BRCA1 LAMA4 CBFB FOXA1

Column: 41467_2020_17697_MOESM8_ESM.xlsx-Fig_1c-Unnamed_0
Caption: Source Data file
Genes (5): CDK1 AURKA AURKB PLK1 TTK

Column: 41467_2020_17697_MOESM8_ESM.xlsx-Fig_1g-Unnamed_0
Caption: Source Data file
Genes (6): ESR1 PLK1 TFF1 PCNA GREB1 CENPE

Column: 41467_2020_17697_MOESM7_ESM.xlsx-wt-MCF7-Gene_names
Caption: oestrogen and MCF7-LTED and SUM44-LTED in the absence of oestrogen. (Fig. 6d, Supplementary Fig. **5**)  Dataset5
Genes (36): EWSR1 DDX17 SFPQ FKBP4 RLF CBX3 HNRNPD ATP5F1B CLCC1 ESR1 POLDIP2 DHRS4 HNRNPL HSP90AA1 VANGL1 NCOA3 EPPK1 SUMO2 OFD1 CACYBP PHB2 HNRNPA0 TBXT DHX9 TRIM28 HSP90AB1 HNRNPH1 RBM14 PCM1 HNRNPA2B1 TUBB FASN EML4 HNRNPM MDC1 HSD17B4

Column: 41467_2020_17697_MOESM7_ESM.xlsx-MCF7-LTED-Gene_names
Caption: oestrogen and MCF7-LTED and SUM44-LTED in the absence of oestrogen. (Fig. 6d, Supplementary Fig. **5**)  Dataset5
Genes (129): SART3 PHB2 HNRNPF PLEC MATR3 HNRNPK KHSRP PFN1 EWSR1 U2AF2 HNRNPDL PCBP2 TARDBP TXN SERBP1 PPFIBP1 HSP90AA1 DHRS4 FKBP5 HSPA1A CFL1 ATP5F1B DDX39B RLF DHX9 BOLA2 TUBB HNRNPH3 DDX5 RPS3 EML4 RALY TAF15 HNRNPA0 TRA2B PTBP1 PGK1 FUS RPS12 SNRPD3 SFPQ PPIA XRCC5 LMNB1 HNRNPH1 TBXT RPS14 FEN1 RPL21 SUMO2 PKM ILF3 RPL7A XRCC6 CBX3 HNRNPR SRSF7 NUCLEOLIN RNH1 NONO DSP PARP1 SRSF1 CSE1L HMGB2 RPS8 FUBP1 GTF2I NCOA3 CBX5 DHX15 KHDRBS1 HNRNPAB EEF2 RBM3 BUB3 SNRNP70 EEF1A2 RPS4X FASN MDC1 EIF4A3 SYNCRIP RPL6 TMPO PCBP1 ILF2 HNRNPA3 ESR1 HDDC2 RBBP7 TRIM28 RBM4 CRIP2 HNRNPD LMNA FKBP4 HSPA8 HDAC1 RBBP4 STIP1 HNRNPM CHD4 CACYBP FLNA HMGB1 BAG3 SRSF9 HSP90AB1 GREB1 RBM14 ESD ELAVL1 DDX17 SNRPA MTHFD1 PTGES3 PRPF19 RPL14 HNRNPA2B1 HNRNPU TRIM33 PRKDC PCM1 RPS23 NUMA1 SF1 HNRNPH2 HNRNPL

Column: 41467_2020_17697_MOESM7_ESM.xlsx-wt-SUM44-Gene_names
Caption: oestrogen and MCF7-LTED and SUM44-LTED in the absence of oestrogen. (Fig. 6d, Supplementary Fig. **5**)  Dataset5
Genes (112): HNRNPD NAT1 CACYBP PKM RPL4 PFN1 YWHAZ HSPA9 FLNB NHERF1 HSPA1A RPS6 HNRNPF CLCC1 STRN3 HSP90AA1 RPL7 DHRS4 PHGDH PEBP1 ENO1 S100A6 DSTN RPL17 G6PD PCBP2 RPL13 CNN2 SRSF1 TUBA1B PARP1 SND1 XRCC6 EEF2 DHX9 TXN EMD CBX3 TUBB EIF4A1 RPL6 DHX15 PPIA PCM1 ATP5F1B AHCY MYH9 PHB1 PCBP1 TAGLN2 XRCC5 PC FLNA ESR1 TUFM RPL3 RPS2 LMNA MTHFD1 CSRP1 HNRNPH1 DDX17 TRIM28 GCLM HSPD1 TBXT CNN3 VANGL1 MOB4 S100A11 ATP5F1A PIBF1 HSPA8 ALDOA LMNB1 TMPO EML4 CRABP2 FKBP4 SLMAP STRAP RBM14 GART PTBP1 HRG STIP1 SORD MDH2 RPS3 CAPN2 CTTN AHNAK NFIA ANXA1 HNRNPC HSP90AB1 RNH1 WDR1 HMGB2 HNRNPL RPL10A LGALS1 PGD HNRNPM CFL1 HNRNPK STRN MDC1 GSTM3 TPM3 FASN PHB2

Column: 41467_2020_17697_MOESM7_ESM.xlsx-SUM44-LTED-Gene_names
Caption: oestrogen and MCF7-LTED and SUM44-LTED in the absence of oestrogen. (Fig. 6d, Supplementary Fig. **5**)  Dataset5
Genes (125): HNRNPC CLCC1 MATR3 CACYBP CFL1 HMGB1 STIP1 ATP5F1A PCBP1 IRF2BP2 DHX9 CNN3 HSPA9 EIF4A1 NUMA1 YWHAZ HSP90AB1 TBXT PPME1 CBX3 HMGB2 G6PD HNRNPK CAPN2 MTHFD1 TPM3 HSD17B10 PHB1 RBBP7 TUBB DSTN HNRNPL CSRP1 PHB2 PPIA PFN1 PCM1 LMNA AHNAK STARD10 GREB1 RPL7A XRCC5 VANGL1 HSPB1 DDX17 TXN LMNB1 SLMAP EMD CSE1L TRPS1 TUFM HNRNPA2B1 RPS20 ATP5F1B HNRNPF HNRNPM HRG DHRS4 S100A11 HSPA8 EML4 RPS6 FLNB HNRNPD MOB4 SORD TUBA1B CTTN HNRNPA3 MDH2 AKR1C2 HNRNPU PGK1 PHGDH PTGES3 RPS14 CRABP2 PARP1 RPS3 SERBP1 FLNA HNRNPH1 NPM1 MYH9 FASN STRAP DHX15 PTBP1 RPL6 RPL3 CNN2 AHCY RPL14 FUBP1 PGD PCBP2 ALDOA HSP90AA1 HDGF RPL4 MDC1 STRN WDR1 DSP RPS2 SFPQ HNRNPAB LONP2 LGALS1 XRCC6 EEF2 TRIM28 PKM CAD NAT1 RPL13 HSPA1A RNH1 NQO1 FKBP4 GSTM3 ESR1 GART
